Paper: PMC6592777 (part 2 of 13)
Gene lists read by software from the paper's tables and supplementary files (Rummagene). Names were converted to human gene symbols, whatever the organism studied; row order is not kept.

Column: NIHMS1525330-supplement-Dataset_3.xlsx-Clone_6_vs_3-Symbol
Caption: clones (DCAF16−/−) compared to three wild type DCAF16 clones (DCAF16+/+) (Supplementary Fig. 6a-c and **Supplementary Dataset 3**)
Genes (2211): AASS, ABCB11, ABCC10, ABCD3, ABCF1, ABI1, ABI2, ABITRAM, ABL1, ABT1, ACAD10, ACAP2, ACAT1, ACBD3, ACIN1, ACLY, ACOT8, ACTA1, ACTB, ACTBL2, ACTR3, ACTR3B, ACTR3C, ADAM10, ADAM28, ADAM30, ADAMTS1, ADAMTS15, ADAMTS18, ADAR, ADD1, ADGRG3, ADNP, ADO, ADRB3, ADRM1, AEBP2, AFDN, AFF4, AFG1L, AGO2, AGRN, AGTPBP1, AHCTF1, AHCYL1, AHI1, AHNAK, AHNAK2, AHRR, AIFM1, AIFM2, AIMP1, AJUBA, AKAP1, AKAP11, AKAP19, AKAP9, AKT1S1, ALAS2, ALB, ALDH18A1, ALDH1L1, ALDH2, ALG5, ALOX15, ALYREF, AMER3, AMIGO2, AMOT, ANAPC1, ANAPC2, ANAPC4, ANAPC7, ANKHD1, ANKRD17, ANKRD28, ANKRD30A, ANKRD34A, ANKRD40, ANKRD52, ANKS1B, ANLN, AP1G2, AP1M1, AP2A1, AP2A2, AP2B1, AP3B1, AP3D1, AP3M1, AP3S1, AP5B1, AP5M1, APAF1, APC, APLP1, APLP2, APOA1, APOBEC3C, APPL1, APPL2, AQR, ARAP1, ARAP2, ARGLU1, ARHGAP19, ARHGEF1, ARHGEF17, ARHGEF2, ARHGEF37, ARID1B, ARID2, ARID4B, ARL6IP4, ARMCX5, ARPC3, ARRB2, ARV1, ASAP2, ASB9, ASCC3, ASF1A, ASH1L, ASPH, ASXL1, ATAD3B, ATAD5, ATE1, ATG16L1, ATP10B, ATP2B3, ATP5F1B, ATP6V1A, ATP6V1B2, ATP6V1D, ATP6V1E1, ATP6V1G1, ATP8B1, ATRX, ATXN2, ATXN2L, AURKA, B3GALT5, B3GALT6, B3GNT6, B4GALNT3, BACH2, BAG2, BAG6, BAHCC1, BAZ1A, BAZ2A, BCAS2, BCL11B, BCL9, BCLAF1, BCOR, BCR, BDP1, BEND2, BEND3, BHLHE40, BICD2, BIRC6, BLM, BLOC1S4, BLTP3A, BLZF1, BMAL1, BMP1, BMP2K, BMP7, BMS1, BOLA2B, BOP1, BPTF, BRCA1, BRD10, BRD9, BRDT, BRIX1, BRPF1, BTAF1, BTBD18, BUB1, BUB1B, BUB3, BYSL, C12orf42, C12orf43, C15orf62, C16orf96, C1QBP, C1orf174, C1orf35, C1orf52, C1orf87, C2orf42, C4B, C8orf33, CACHD1, CACNA1A, CACNA1H, CACTIN, CAD, CADPS, CALM3, CALN1, CALR, CAMK1D, CAMSAP1, CAMSAP2, CAMSAP3, CAPRIN1, CAPRIN2, CAPS2, CAPZA1, CAPZA2, CAPZA3, CAPZB, CARD8, CARD9, CARS1, CASP12, CASP3, CASP7, CBLC, CBLL1, CBX2, CBX3, CBX4, CC2D1A, CCAR2, CCDC117, CCDC137, CCDC15, CCDC22, CCDC28B, CCDC60, CCDC86, CCN1, CCNP, CCNT1, CCNYL1, CCT2, CCT4, CCT5, CCT6A, CCT8, CD2BP2, CD33, CDC20, CDC23, CDC27, CDC5L, CDC73, CDH1, CDH18, CDH26, CDK11B, CDK12, CDK13, CDK5, CDK5RAP2, CDK9, CDKL5, CDRT4, CEACAM19, CEBPZ, CELSR3, CENPE, CENPF, CENPO, CENPP, CENPU, CEP135, CEP162, CEP164, CEP170, CEP170B, CEP43, CEP78, CEPT1, CES4A, CFAP20, CFAP20DC, CFAP251, CFAP46, CFTR, CGAS, CGN, CHAMP1, CHD2, CHD3, CHD4, CHD8, CHERP, CHLSN, CHMP1A, CHMP1B, CHRFAM7A, CHRNA7, CHSY1, CHTOP, CIC, CIRBP, CKAP5, CLASP2, CLDN18, CLK3, CLNS1A, CLPB, CLSPN, CLUL1, CMAS, CMKLR2, CMSS1, CMTM2, CMTR1, CNBP, CNGA2, CNGB1, CNKSR2, CNN3, CNOT12, CNOT2, CNOT4, COA7, COG4, COIL, COL11A2, COL14A1, COL16A1, COL1A1, COL22A1, COL2A1, COL4A3, COL5A2, COL6A3, COL9A2, COMMD10, COPA, COPB2, COPRS, CORO1C, COX17, CPNE3, CPSF1, CPSF6, CPSF7, CR1, CREBBP, CRKL, CRMP1, CRTAC1, CRTC1, CRYBG2, CRYBG3, CSDE1, CSNK1A1, CSNK1D, CSNK1E, CSNK2A1, CSNK2A2, CSNK2B, CSRNP1, CST11, CSTB, CSTF2T, CTAGE4, CTBP1, CTBP2, CTDP1, CTIF, CTNNB1, CTNND1, CTPS1, CTPS2, CTR9, CTTN, CTTNBP2NL, CUL7, CXXC1, CYFIP1, CYFIP2, CYP4X1, CYREN, DAP3, DARS1, DAXX, DBN1, DBR1, DCAF1, DCAF10, DCAF11, DCAF12, DCAF16, DCAF8, DCLRE1C, DCTN1, DCTN6, DDB1, DDR1, DDX1, DDX10, DDX11, DDX17, DDX18, DDX20, DDX21, DDX23, DDX24, DDX27, DDX28, DDX31, DDX39B, DDX3X, DDX41, DDX47, DDX49, DDX5, DDX50, DDX51, DDX52, DDX54, DDX55, DDX56, DDX6, DDX60, DDX60L, DEDD, DEFB121, DEK, DEPDC1, DET1, DGCR8, DGKB, DGKD, DGKE, DHODH, DHRS3, DHX15, DHX29, DHX30, DHX36, DHX37, DHX38, DHX57, DHX8, DHX9, DIAPH2, DICER1, DIDO1, DIMT1, DIP2A, DIPK1B, DIS3L2, DKC1, DLAT, DMD, DNAH6, DNAH8, DNAH9, DNAI3, DNAJA1, DNAJA2, DNAJB11, DNAJB9, DNAJC2, DNAJC21, DNAJC25, DNAJC4, DNAJC7, DNM1, DNMT1, DOCK6, DOCK7, DOCK8, DOK7, DOT1L, DPF2, DPY19L4, DPY30, DRC9, DRG1, DSC2, DSC3, DSCAM, DSCAML1, DSG2, DSN1, DSP, DST, DVL1, DVL2, DVL3, DYNC1H1, DYNC2I1, DYNLL1, DYRK2, E2F7, EBF2, EBF3, EBNA1BP2, ECD, ECM2, EDRF1, EEA1, EEF1A1, EEF1B2, EEF1D, EEF1G, EEF2, EFTUD2, EGFR, EID3, EIF2A, EIF2AK1, EIF2AK2, EIF2B1, EIF2B4, EIF2S1, EIF2S2, EIF2S3, EIF3A, EIF3B, EIF3CL, EIF3D, EIF3E, EIF3F, EIF3G, EIF3I, EIF4A1, EIF4A3, EIF4B, EIF4ENIF1, EIF4G1, EIF5B, EIF6, ELAC2, ELAVL1, ELL, ELOB, ELOC, ELOVL6, EMD, EMID1, EML3, EML4, EML6, ENPP2, ENSA, ENTR1, EPB41L2, EPB41L4B, EPB41L5, EPHA2, EPHA5, EPRS1, EPS15L1, ERBB3, ERBIN, ERCC6L, ERH, ERICH1, ERICH3, ERO1A, ERO1B, ERP44, ESRP1, ETHE1, EVPL, EWSR1, EXO5, EXOSC1, EXOSC10, EXOSC4, EXOSC6, EXOSC8, EXOSC9, EXT1, EYS, EZH2, FADS6, FAM117B, FAM120A, FAM133A, FAM133B, FAM151B, FAM180B, FAM184B, FAM194C, FAM216A, FAM227B, FAM53A, FAM9B, FARSA, FARSB, FASN, FAT1, FAU, FBL, FBXL16, FBXL22, FBXO10, FBXO3, FBXW4, FETUB, FGD1, FGD4, FGD6, FGF14, FGF22, FIP1L1, FJX1, FKBP1A, FKBP1B, FKBP1C, FLCN, FLG2, FLI1, FLNA, FLT1, FMN2, FMO5, FMR1, FN1, FNBP1, FNBP4, FNTA, FOXK2, FRG1, FRMD1, FRMPD1, FRY, FRYL, FSIP2, FTSJ1, FTSJ3, FUS, FXR1, FXR2, G3BP1, G3BP2, GABBR1, GADD45GIP1, GALT, GAR1, GART, GAS2L3, GATAD2A, GATAD2B, GATD3, GBA2, GCDH, GCK, GEMIN2, GEMIN5, GEMIN6, GEMIN8, GFI1, GFM1, GID8, GIGYF1, GIGYF2, GIT1, GLE1, GLIPR2, GLUL, GLYR1, GNL1, GNL2, GNL3, GNL3L, GNPTG, GOLGA2, GOLGA4, GOLGB1, GOPC, GORASP2, GOT2, GPANK1, GPATCH1, GPATCH4, GPATCH8, GPHN, GPN1, GPR176, GPR63, GPT, GPX4, GPX6, GRAMD1A, GRID2, GRSF1, GRWD1, GSE1, GSPT1, GSPT2, GSR, GSTO1, GTF2F1, GTF2H2C_2, GTF2I, GTF3C1, GTF3C2, GTF3C3, GTF3C4, GTF3C5, GTF3C6, GTPBP1, GTPBP2, GTPBP4, GUCY1B1, GZMA, H1-1, H1-10, H1-2, H1-3, H2AC17, H2AC20, H2AJ, H2AX, H2AZ1, H2AZ2, H2BC12L, H2BC13, H2BC14, H2BC18, H2BC21, H3-3B, H3-4, H3-5, H3-7, H3C12, H4C16, HAAO, HACD3, HADHB, HAPLN4, HARBI1, HAUS3, HCFC1, HDAC2, HDGFL3, HDIP1, HDLBP, HEBP1, HECTD1, HECTD4, HELZ2, HENMT1, HEPHL1, HERC2, HERC5, HES2, HES4, HESX1, HEXIM1, HGF, HGFAC, HIF3A, HIRIP3, HLA-DOB, HMGA2, HMGB4, HMMR, HMOX1, HMX3, HNRNPA0, HNRNPA1, HNRNPA1L2, HNRNPA2B1, HNRNPA3, HNRNPAB, HNRNPC, HNRNPD, HNRNPDL, HNRNPF, HNRNPH1, HNRNPH2, HNRNPK, HNRNPL, HNRNPM, HNRNPR, HNRNPU, HNRNPUL1, HNRNPUL2, HOXA10, HP1BP3, HRNR, HSBP1, HSD17B10, HSD17B2, HSP90AA1, HSP90AB1, HSPA1B, HSPA1L, HSPA2, HSPA5, HSPA6, HSPA8, HSPA9, HSPD1, HSPH1, HTATSF1, HUS1B, HUWE1, IARS2, IBTK, ICE1, ICE2, IDH3A, IDI1, IFT38, IGBP1, IGF2BP1, IGF2BP3, IGHMBP2, IK, IKBKB, IL11RA, IL2RA, IL4R, ILF2, ILF3, INO80, INO80E, INSYN1, INTS1, IPO4, IPO5, IPO8, IPPK, IQCB1, IQCH, IQCK, IRAG2, IRF6, IRS2, IRS4, ITGA3, ITPKC, ITPR3, ITSN1, IVNS1ABP, IWS1, IZUMO2, JAK1, JAKMIP1, JCAD, JMJD6, JPH2, JPH3, JRKL, JUN, JUP, KALRN, KANK1, KARS1, KAT6A, KBTBD11, KCNMA1, KCTD12, KCTD17, KCTD2, KCTD5, KDM1A, KDM2B, KDM3B, KDM4A, KDM4E, KDM5C, KEAP1, KHDRBS1, KHSRP, KIAA0586, KIAA0753, KIF11, KIF12, KIF13A, KIF14, KIF18B, KIF1A, KIF1B, KIF20B, KIF21B, KIF26B, KIF27, KIF2A, KIF2C, KIF4A, KIF7, KIF9, KIFC1, KIFC3, KLF3, KLHL15, KLHL27, KLHL41, KMT2A, KMT2C, KNDC1, KNOP1, KPNA1, KPNA2, KPNB1, KPRP, KRI1, KRIT1, KRR1, KRT1, KRT10, KRT13, KRT14, KRT16, KRT18, KRT19, KRT2, KRT23, KRT5, KRT6A, KRT8, KRT9, KRTAP10-3, KRTAP5-2, KTN1, LACTB, LAMC2, LAP3, LARP1, LARP4, LARP4B, LARP7, LAS1L, LATS1, LBR, LDAH, LDHA, LDHAL6A, LDHB, LDHC, LEKR1, LEMD3, LEO1, LGALS13, LGALS3BP, LGI2, LIMA1, LIMD1, LIN28B, LLGL1, LLPH, LMNA, LMNTD2, LMO7, LMOD3, LOXL4, LRBA, LRCH2, LRIG1, LRP2, LRP4, LRPPRC, LRRC47, LRRC53, LRRC59, LRRFIP1, LRRK2, LRTOMT, LSM12, LSM14A, LSM3, LSM4, LTBP3, LTK, LTV1, LUC7L, LUC7L2, LUC7L3, LVRN, LYAR, LYSMD3, LZTS2, MACF1, MACROH2A1, MAGEA9B, MAGED2, MAGI1, MAK16, MAN2A1, MAP1B, MAP1S, MAP3K21, MAP3K4, MAP3K7, MAP4, MAP4K1, MAP6, MAP7D1, MAP7D3, MAP9, MAPK15, MAPK8IP2, MAPK8IP3, MARF1, MARK3, MARK4, MATCAP1, MATR3, MBD3, MCCC2, MCM5, MCM8, MCTP2, MCTS1, MDK, MDN1, MED1, MED14, MED16, MED19, MED4, MED9, MEN1, MEPCE, METTL16, MFHAS1, MGA, MIB2, MICAL2, MICALL2, MICU2, MIER1, MIF, MILR1, MINK1, MKI67, MKRN2, MLF2, MLIP, MLLT3, MNMIP1, MOB4, MORC1, MORC2, MORC3, MORF4L1, MOV10, MPLKIP, MPRIP, MRE11, MRM3, MROH1, MROH2B, MROH6, MRPL12, MRPL17, MRPL21, MRPL23, MRPL24, MRPL39, MRPL40, MRPL41, MRPL43, MRPL46, MRPL50, MRPL52, MRPL54, MRPL57, MRPS18A, MRPS18B, MRPS18C, MRPS2, MRPS22, MRPS23, MRPS26, MRPS27, MRPS28, MRPS30, MRPS34, MRPS5, MRPS7, MRPS9, MRTO4, MSI1, MSI2, MTA1, MTA2, MTCL1, MTDH, MTERF3, MTF2, MTG2, MTHFD1L, MTHFR, MTMR1, MTMR6, MTMR7, MTMR8, MTREX, MUS81, MXI1, MYBBP1A, MYBPC1, MYCBP, MYCBP2, MYEF2, MYH10, MYH15, MYH3, MYH9, MYL12B, MYL4, MYL6, MYLK3, MYO18A, MYO1B, MYO1C, MYO1D, MYO1G, MYO5B, MYO5C, MYO6, MYOM2, MYPN, NAA15, NAA16, NAA20, NAA30, NAA35, NAA38, NABP1, NACA, NACA2, NACC1, NAF1, NAP1L1, NAP1L4, NAT10, NAV3, NBEAL1, NBN, NCAM2, NCAPD2, NCAPD3, NCAPH, NCBP1, NCBP2, NCCRP1, NCDN, NCKAP5, NCKAP5L, NCOR1, NDUFAF3, NEDD4L, NEFM, NEK4, NEK9, NELFE, NEMF, NES, NFIB, NFKB1, NFKB2, NFX1, NGF, NHSL3, NIFK, NIPSNAP2, NISCH, NKAP, NKRF, NKTR, NKX3-1, NLRP2, NLRP5, NOB1, NOC2L, NOC3L, NOD1, NOL10, NOL6, NOL7, NOL9, NOLC1, NOM1, NONO, NOP10, NOP14, NOP16, NOP2, NOP56, NOP58, NPC1, NPHP3, NPM1, NPM3, NPNT, NR4A1, NR5A1, NR5A2, NRDC, NSA2, NSF, NSMCE3, NSRP1, NSUN2, NSUN5, NT5C2, NT5DC2, NTHL1, NTN3, NUCLEOLIN, NUGGC, NUMA1, NUP133, NUP153, NUP155, NUP214, NUP42, NUP50, NUP88, NUP98, NUSAP1, NVL, NXN, OAS3, OBSCN, OBSL1, ODAD2, OGFR, OGT, OIP5, OPHN1, OR4M2, ORC2, OSBP, OSBPL3, OSBPL6, OSBPL8, OSM, OTUD4, P2RY8, P4HB, PABPC1, PABPC4, PABPN1, PADI2, PADI3, PAF1, PAK1IP1, PALD1, PARD6A, PARD6B, PARD6G, PARP1, PARP15, PASK, PATJ, PAX7, PBRM1, PBX4, PBXIP1, PCBP1, PCBP2, PCDH15, PCDHA6, PCDHB1, PCLAF, PCM1, PCNT, PDCD1, PDCD11, PDCD2L, PDE3B, PDE4D, PDE4DIP, PDE8A, PDHA2, PDIA3, PDIA4, PDIA5, PDIA6, PDILT, PDK2, PDZD7, PECR, PEG10, PELP1, PER1, PES1, PEX5, PEX6, PFAS, PFDN2, PFKFB3, PFKM, PGAM5, PGBD2, PHACTR4, PHAX, PHF10, PHF20L1, PHF5A, PHF6, PHF7, PHKA1, PHKA2, PHKB, PHKG2, PHLPP2, PHOX2B, PHRF1, PHTF2, PIAS1, PIAS2, PIAS4, PIEZO1, PIGW, PIH1D1, PIK3CB, PINX1, PIP4P2, PIP5K1A, PITPNA, PITPNM1, PIWIL1, PKDREJ, PKN2, PKN3, PLA2G4B, PLA2G4F, PLAG1, PLCL1, PLD5, PLEC, PLEK, PLEKHA7, PLEKHG4, PLEKHN1, PLG, PLIN3, PLK1, PLK4, PLOD1, PLPP6, PLRG1, PLS1, PLS3, PLXNB1, PMFBP1, PML, PMM2, PMS2, PNISR, PNMA8A, PNN, PNO1, POF1B, POFUT4, POGLUT3, POLDIP3, POLQ, POLR1A, POLR1C, POLR1E, POLR1G, POLR2A, POLR2B, POLR2C, POLR3F, POLRMT, POP1, POP4, PPAN, PPAN-P2RY11, PPFIA1, PPFIA2, PPFIBP1, PPIA, PPIAL4G, PPIH, PPIL4, PPM1B, PPM1G, PPP1CB, PPP1R10, PPP1R12A, PPP1R12B, PPP1R13L, PPP1R35, PPP2CA, PPP2R1A, PPP2R2A, PPP4R1, PPP4R2, PPP4R3A, PPP6R1, PPP6R3, PQBP1, PRB4, PRC1, PRDX1, PRDX4, PREX1, PRG4, PRICKLE3, PRKAR1A, PRKDC, PRLR, PRMT1, PRMT3, PRMT5, PRODH, PROSER1, PRPF19, PRPF3, PRPF31, PRPF40A, PRPF6, PRPF8, PRPS1, PRPS1L1, PRPS2, PRR12, PRR14, PRRC2A, PRRC2B, PRRC2C, PRSS2, PRSS3, PRUNE2, PRX, PSMA2, PSMA5, PSMB2, PSMB4, PSMD1, PSMD13, PSMD3, PSME4, PTBP1, PTCD3, PTGES3, PTK2, PTK6, PTOV1, PTPA, PTPN13, PTPN20, PTPN23, PTPN6, PTPRN, PTPRN2, PTPRT, PUF60, PURA, PWP1, PYCR3, PYM1, QKI, QPCT, RAB11FIP3, RAB15, RAB25, RAB5A, RAB6C, RABL6, RACGAP1, RACK1, RAD50, RAD54L2, RAE1, RAI1, RAMAC, RANBP1, RANBP2, RANBP9, RANGAP1, RARS1, RASAL1, RASGRF1, RASGRF2, RASSF7, RB1CC1, RBBP4, RBBP6, RBBP7, RBBP8NL, RBL1, RBM10, RBM14, RBM15, RBM17, RBM19, RBM20, RBM25, RBM27, RBM28, RBM3, RBM34, RBM39, RBM4, RBM42, RBM44, RBM4B, RBM5, RBM7, RBM8A, RBMX, RCBTB1, RCC1, RCC2, REC8, RELA, REPIN1, REXO4, RFC3, RFC5, RFX7, RGL1, RGS11, RGS9, RIF1, RIGI, RIMOC1, RIOK1, RIOK2, RNASEH2B, RNF2, RNF44, RNF8, RNPS1, ROBO1, ROCK1, RPA1, RPA3, RPAP1, RPAP2, RPAP3, RPF2, RPL10, RPL10A, RPL11, RPL12, RPL13, RPL13A, RPL14, RPL15, RPL17, RPL18, RPL18A, RPL19, RPL21, RPL22, RPL22L1, RPL23, RPL23A, RPL24, RPL26, RPL27, RPL27A, RPL28, RPL29, RPL3, RPL30, RPL31, RPL32, RPL34, RPL35, RPL35A, RPL36, RPL37, RPL37A, RPL38, RPL39, RPL4, RPL5, RPL6, RPL7, RPL7A, RPL7L1, RPL8, RPLP0, RPLP1, RPLP2, RPP25L, RPP30, RPRD1A, RPRD2, RPS10, RPS11, RPS12, RPS13, RPS14, RPS15, RPS15A, RPS16, RPS17, RPS18, RPS19, RPS2, RPS21, RPS23, RPS24, RPS25, RPS27, RPS27A, RPS28, RPS29, RPS3, RPS3A, RPS4X, RPS5, RPS6, RPS6KB2, RPS7, RPS8, RPS9, RPSA2, RRAD, RRBP1, RRM1, RRP1, RRP12, RRP15, RRP1B, RRP7A, RRS1, RSBN1, RSBN1L, RSL1D1, RTCB, RTTN, RUBCN, RUVBL1, RUVBL2, RYR1, RYR3, SACK1F, SAE1, SAFB, SAFB2, SAGE1, SAP130, SAP18, SAP30, SART1, SART3, SATB2, SAXO5, SAXO6, SAYSD1, SBF1, SCAF1, SCAF11, SCG2, SCGN, SCIN, SCML2, SCN10A, SCN1A, SCN2A, SCN3A, SCNM1, SCRIB, SCRT2, SCUBE2, SCYL3, SDAD1, SDCCAG8, SEC16A, SEC23A, SEC23B, SEC63, SELENON, SEMA3B, SEMA3C, SENP3, SERBP1, SERF2, SERPINB7, SET, SETBP1, SETD2, SF1, SF3A1, SF3A3, SF3B1, SF3B2, SF3B3, SF3B4, SF3B5, SF3B6, SFPQ, SGCB, SGPL1, SH2B1, SH2D4A, SH2D7, SH3BP5L, SH3RF2, SHANK3, SHB, SHLD2, SHROOM3, SIN3A, SINHCAF, SIPA1, SIPA1L2, SIPA1L3, SIRT1, SKA3, SKAP2, SKIC2, SKP1, SLAIN1, SLAIN2, SLAMF1, SLC12A5, SLC25A1, SLC25A10, SLC25A13, SLC25A3, SLC25A5, SLC25A6, SLC30A1, SLC4A10, SLC4A1AP, SLC4A8, SLC9C1, SLCO2A1, SLFN11, SLIT2, SLITRK4, SLMAP, SLTM, SMAD6, SMARCA4, SMARCA5, SMARCB1, SMARCC2, SMARCD2, SMARCE1, SMC2, SMC4, SMCHD1, SMG5, SMG6, SMG7, SMN1, SMN2, SMNDC1, SMPD4, SMS, SMTN, SMU1, SMURF2, SNAPC2, SNF8, SNRNP200, SNRNP40, SNRNP70, SNRPA, SNRPA1, SNRPB, SNRPB2, SNRPD1, SNRPD2, SNRPD3, SNRPG, SNRPN, SNU13, SNUPN, SNW1, SNX27, SNX29, SNX5, SNX8, SON, SORBS3, SORCS2, SOS2, SOX7, SP1, SP9, SPAG5, SPATA18, SPATA21, SPATA7, SPATS2, SPATS2L, SPDYE4, SPEF2, SPG11, SPIN1, SPINDOC, SPINK5, SPIRE1, SPMAP2L, SPOUT1, SPP2, SPPL3, SPRR2A, SPRR2D, SPRR2E, SPRR2G, SPRTN, SPTAN1, SPTBN1, SQSTM1, SRCAP, SRD5A1, SREBF1, SRP14, SRP19, SRP68, SRP72, SRP9, SRPK1, SRPK2, SRRM2, SRRT, SRSF1, SRSF10, SRSF2, SRSF3, SRSF5, SRSF6, SRSF7, SRSF9, SRXN1, SSB, SSBP1, SSRP1, ST3GAL4, STARD10, STARD5, STAT3, STAT6, STAU1, STIM2, STK24, STK25, STK26, STK3, STK31, STK38, STK38L, STK4, STRADA, STRAP, STRN3, STRN4, STXBP5L, SUB1, SUCO, SUGP2, SUN2, SUPT4H1, SUPT5H, SURF6, SUZ12, SWT1, SYCE1, SYCP3, SYNCRIP, SYNE1, SYNE2, SYNRG, SYT16, SYT3, TAB1, TAB2, TAB3, TAF10, TAF15, TAF1C, TAF2, TAF4, TAF6L, TAF9B, TANC1, TANGO6, TARBP2, TARDBP, TARS3, TAS1R2, TASOR, TBC1D10B, TBC1D9, TBCB, TBCD, TBL2, TBL3, TCAF1, TCEA3, TCEAL1, TCEAL2, TCEAL4, TCERG1, TCF25, TCHHL1, TCHP, TCOF1, TEAD2, TEF, TENM2, TEPSIN, TET1, TET2, TEX10, TEX11, TF, TFIP11, TGM3, THAP11, THEMIS, THOC2, THOC3, THOC5, THRAP3, THUMPD3, TICRR, TIGD2, TIGD6, TIMM44, TINAG, TJP2, TJP3, TLL1, TMA16, TMCO1, TMEM132A, TMEM169, TMEM184A, TMEM67, TMOD3, TMPO, TMPRSS7, TNFRSF10D, TNRC6B, TNRC6C, TOE1, TOP1, TOPORS, TOX4, TP53, TP53BP1, TPM1, TPM3, TPR, TPX2, TRA2A, TRA2B, TRABD, TRAM1, TRANK1, TREML2, TREX2, TRIM25, TRIM27, TRIM28, TRIM32, TRIM5, TRIM55, TRIM56, TRIM58, TRIO, TRIOBP, TRIP11, TRIP12, TRIP6, TRMT1, TRMT11, TRMT1L, TRMT2A, TRPM5, TRPM6, TRPM8, TSGA13, TSHZ2, TSKS, TSLIG3A, TSPYL2, TSR1, TSR2, TSSC4, TTBK1, TTC13, TTC21A, TTC32, TTN, TUBA1A, TUBA4A, TUBB, TUBB3, TUBB4B, TUFM, TUT4, TUT7, TWF1, TXN, TXNDC12, TXNDC15, TXNDC5, TXNDC8, TXNL1, TXNL4A, TXNRD1, TXNRD2, TXNRD3, TYSND1, U2AF1, U2AF2, U2SURP, UBA1, UBA52, UBE2D1, UBE2G1, UBE2L3, UBE2O, UBE4A, UBL4B, UBR3, UBR5, UBXN1, UCMA, UGT3A2, ULK4, UPF1, UPF3B, UPP2, URB1, URB2, UROS, USF3, USP10, USP11, USP13, USP17L2, USP24, USP34, USP36, USP39, USP40, USP47, USP51, USP6NL, USP7, USP9X, UTP18, UTP25, UTP3, UTRN, UVSSA, VARS1, VCF1, VCP, VEZT, VIM, VIRMA, VMA12, VPS13B, VPS13C, VPS13D, VRK2, VSX2, VWA5B1, VWA5B2, WAC, WAPL, WBP2, WDCP, WDFY3, WDHD1, WDR18, WDR26, WDR33, WDR36, WDR37, WDR43, WDR45, WDR46, WDR47, WDR5, WDR59, WDR6, WDR62, WDR7, WDR70, WDR76, WDR77, WDR81, WDR91, WIZ, WRN, WRNIP1, WSB1, WTAP, WWC3, WWOX, XAB2, XIAP, XIRP1, XIRP2, XRCC5, XRCC6, XRN1, XRN2, YARS2, YBX1, YBX3, YLPM1, YOD1, YPEL5, YTHDC2, YWHAB, YWHAE, YWHAG, YWHAQ, YWHAZ, ZBED3, ZBED6, ZBED8, ZBTB16, ZBTB18, ZBTB20, ZBTB22, ZC2HC1A, ZC3H11A, ZC3H12B, ZC3H13, ZC3H15, ZC3H18, ZC3H4, ZC3H7B, ZC3H8, ZC3HAV1, ZCCHC2, ZCCHC3, ZCCHC4, ZCCHC8, ZFAT, ZFC3H1, ZFHX3, ZFR, ZFR2, ZFY, ZFYVE9, ZMYM5, ZMYM6, ZMYND10, ZMYND8, ZNF142, ZNF217, ZNF24, ZNF285, ZNF318, ZNF324B, ZNF326, ZNF346, ZNF428, ZNF430, ZNF438, ZNF441, ZNF48, ZNF490, ZNF513, ZNF514, ZNF518B, ZNF519, ZNF541, ZNF550, ZNF572, ZNF574, ZNF582, ZNF585A, ZNF585B, ZNF592, ZNF598, ZNF629, ZNF638, ZNF646, ZNF655, ZNF668, ZNF671, ZNF677, ZNF699, ZNF708, ZNF711, ZNF721, ZNF724, ZNF765, ZNF768, ZNF787, ZNF79, ZNF804A, ZNF805, ZNF821, ZNF827, ZNF830, ZNF835, ZNF844, ZNF879, ZNFX1, ZRANB2, ZSWIM5, ZSWIM8, ZYX

Column: NIHMS1525330-supplement-Dataset_3.xlsx-Clone_6_vs_4-Symbol
Caption: clones (DCAF16−/−) compared to three wild type DCAF16 clones (DCAF16+/+) (Supplementary Fig. 6a-c and **Supplementary Dataset 3**)
Genes (1205): AAMP, ABCD3, ABCF1, ABR, ABT1, ACAT1, ACBD3, ACIN1, ACLY, ACTA1, ACTA2, ACTB, ACTBL2, ADAR, ADD1, ADNP, AFF4, AFG2A, AGO1, AGO2, AGO3, AGO4, AHCYL1, AHNAK, AIFM1, AJM1, AKAP11, AKT1S1, ALB, ALDH18A1, ALDH2, ALYREF, AMOT, ANAPC1, ANAPC2, ANAPC4, ANAPC7, ANK1, ANKHD1, ANKRD17, ANKRD28, ANKRD52, ANKS1B, ANLN, AP2A1, AP2A2, AP3B1, AP3D1, AP3M1, APC, APOBEC3C, AQR, ARAP2, ARGLU1, ARHGAP21, ARHGAP5, ARHGEF10, ARHGEF17, ARHGEF2, ARHGEF37, ARID4B, ARIH1, ARK2N, ARL6IP4, ARRB2, ASCC2, ASCC3, ASPM, ATAD3A, ATE1, ATP10A, ATP10B, ATP6V0A1, ATP6V1A, ATP6V1B2, ATP6V1G1, ATRX, ATXN2L, ATXN7L2, AURKA, AURKB, BAG2, BAG6, BCAS2, BCLAF1, BCORL1, BCR, BDP1, BEND3, BICD2, BIRC6, BLOC1S4, BLTP3A, BMAL1, BMS1, BOLA2B, BOP1, BRIX1, BTBD8, BUB3, BYSL, C12orf43, C19orf53, C1QBP, C1orf35, C1orf52, CAD, CALM3, CAMSAP1, CAMSAP3, CAPRIN1, CAPZA1, CAPZA2, CAPZB, CARS1, CASC3, CASP12, CBLL1, CBX3, CC2D1A, CCAR2, CCDC137, CCDC8, CCDC86, CCNB1, CCNT1, CCT2, CCT4, CCT5, CCT8, CD2BP2, CDC20, CDC27, CDC37, CDC5L, CDC73, CDK1, CDK12, CDK13, CDK9, CDKN2A, CEBPZ, CENPE, CEP170, CFAP20, CHD2, CHD3, CHD4, CHD6, CHD7, CHD8, CHERP, CHLSN, CHTOP, CIAPIN1, CILP, CIRBP, CKAP5, CLNS1A, CLSPN, CMAS, CMSS1, CNBP, CNOT3, COIL, COL4A1, COPA, COPRS, CORO1C, CORO6, CPNE3, CPSF6, CREB5, CSDE1, CSNK1A1, CSNK1D, CSNK1E, CSNK2A1, CSNK2A2, CSNK2B, CTDP1, CTR9, CTTNBP2NL, CUL4B, CUL7, CUX2, CYFIP2, DAP3, DARS1, DAXX, DBN1, DBR1, DCAF16, DCANP1, DDA1, DDB1, DDX1, DDX10, DDX17, DDX18, DDX20, DDX21, DDX23, DDX24, DDX27, DDX31, DDX39B, DDX3X, DDX47, DDX49, DDX5, DDX50, DDX51, DDX52, DDX54, DDX55, DDX56, DEK, DGCR8, DGKZ, DHRS7B, DHX15, DHX29, DHX30, DHX36, DHX37, DHX38, DHX40, DHX57, DHX9, DICER1, DIDO1, DIMT1, DKC1, DNAJA1, DNAJA2, DNAJC2, DNAJC21, DNAJC7, DNMT1, DOCK7, DOK7, DPY30, DRG1, DROSHA, DSCAML1, DVL1, DVL2, DYNLL1, EBNA1BP2, ECD, ECPAS, EDEM1, EEF1A1, EEF1B2, EEF1D, EEF1G, EEF2, EFTUD2, EGFR, EIF2AK1, EIF2B4, EIF2S1, EIF2S2, EIF2S3, EIF3A, EIF3B, EIF3CL, EIF3E, EIF3F, EIF3G, EIF3H, EIF3I, EIF3L, EIF4A1, EIF4A3, EIF4B, EIF4G1, EIF5B, EIF6, ELAC2, ELAVL1, ELL, ELOA, ELOB, ELP1, EMD, EML1, EML4, EML5, EPHA8, EPRS1, ERH, ERI1, ESF1, EWSR1, EXOSC1, EXOSC10, EXOSC4, EXOSC6, EXOSC7, EXOSC9, EXT1, EZH2, F5, FAM117B, FAM120A, FAM133B, FAM184A, FAM32A, FAM53A, FANCM, FARSA, FARSB, FASN, FAT3, FAU, FBL, FBXO21, FGFR1, FIP1L1, FKBP1A, FKBP1C, FLII, FLNA, FLNC, FTSJ3, FUS, G3BP1, G3BP2, GADD45GIP1, GAPVD1, GAR1, GATAD2A, GATAD2B, GATD1, GEMIN4, GEMIN5, GHDC, GID8, GIGYF2, GLIPR2, GLYR1, GNB1L, GNL1, GNL2, GNL3, GNL3L, GOLGA2, GOLGA3, GOPC, GPANK1, GPATCH1, GPATCH4, GPATCH8, GRAMD1A, GRSF1, GRWD1, GSPT1, GTF2H4, GTF2I, GTF3C1, GTF3C2, GTF3C3, GTF3C4, GTF3C5, GTPBP1, GTPBP4, GTSE1, H1-1, H1-10, H1-2, H1-3, H1-4, H1-5, H2AC17, H2AC20, H2AC21, H2AJ, H2AX, H2AZ1, H2AZ2, H2BC12L, H2BC13, H2BC14, H2BC18, H3C12, H4C16, HACD3, HARS1, HCFC1, HDAC1, HDAC2, HDLBP, HEATR1, HECTD1, HELZ2, HERC2, HERC5, HEXIM1, HIRIP3, HJURP, HMX3, HNRNPA0, HNRNPA1, HNRNPA1L2, HNRNPA2B1, HNRNPA3, HNRNPAB, HNRNPC, HNRNPD, HNRNPDL, HNRNPF, HNRNPH1, HNRNPH2, HNRNPH3, HNRNPK, HNRNPL, HNRNPLL, HNRNPM, HNRNPR, HNRNPU, HNRNPUL1, HNRNPUL2, HOXA10, HP1BP3, HRNR, HSBP1, HSP90AA1, HSP90AB1, HSPA1B, HSPA1L, HSPA5, HSPA6, HSPA8, HSPA9, HSPD1, HSPH1, HTATSF1, HUWE1, IARS1, ICE2, IFI16, IGF2BP1, IGF2BP2, IGF2BP3, IK, ILF2, ILF3, INTS1, IPO4, IPO8, IQGAP1, IQGAP2, IRS4, ISY1, ITPR3, IVNS1ABP, IWS1, JAK1, JCAD, JMJD6, JUN, JUP, KARS1, KCTD17, KCTD2, KCTD5, KDM4A, KDM5C, KHDRBS1, KHSRP, KIAA0586, KIF11, KIF14, KIF1A, KIF2A, KIF2B, KIF2C, KIF4A, KIF7, KLF1, KLF3, KNOP1, KPNA1, KPNA2, KPNB1, KPRP, KRI1, KRR1, KRT1, KRT10, KRT14, KRT16, KRT19, KRT2, KRT5, KRT6A, KRT75, KRT8, KRT9, LAP3, LARP1, LARP4, LARP7, LARS1, LAS1L, LBR, LEMD3, LIMA1, LIMD1, LLPH, LMNA, LRCH3, LRRC59, LRRFIP1, LSM14A, LTBP3, LTV1, LUC7L, LUC7L2, LUC7L3, LUZP1, LYAR, LZTS2, MACF1, MACROH2A1, MAGED1, MAGED2, MAP1B, MAP3K4, MAP3K7, MAP4, MAP4K4, MAP7, MAP7D1, MARF1, MARK3, MAST2, MATN2, MATR3, MBD3, MCCC2, MCM3, MCM5, MCMBP, MDM4, MDN1, MED1, MED9, MEPCE, MGA, MIER1, MIF, MIS18A, MKI67, MKLN1, MLF2, MORC3, MORF4L2, MOV10, MPG, MPLKIP, MRM3, MRPL12, MRPL15, MRPL2, MRPL4, MRPL40, MRPL41, MRPL47, MRPL50, MRPS18B, MRPS2, MRPS22, MRPS23, MRPS26, MRPS27, MRPS31, MRPS34, MRPS35, MRPS5, MRPS7, MSL1, MTA1, MTA2, MTA3, MTCL1, MTDH, MTHFD1L, MTMR1, MTREX, MUS81, MYBBP1A, MYCBP, MYCBP2, MYH10, MYH7B, MYH9, MYL12B, MYL6, MYO1B, MYO1C, MYO1D, MYO6, NACA, NACC1, NAP1L1, NAT10, NAV3, NBN, NCAPD2, NCAPD3, NCBP1, NCBP2, NCKAP5, NEFH, NEFM, NEK9, NEMF, NFX1, NHP2, NIFK, NISCH, NKAP, NKRF, NKTR, NOC2L, NOC3L, NOC4L, NOL6, NOL7, NOL8, NOL9, NOLC1, NOM1, NONO, NOP14, NOP16, NOP2, NOP53, NOP56, NOP58, NOS1, NOSIP, NPM1, NPM3, NRAP, NRDC, NSA2, NSMCE3, NSRP1, NSUN2, NSUN5, NT5C2, NT5DC2, NUCLEOLIN, NUMA1, NUP155, NUP42, NUP50, NUP88, NVL, NXN, OBI1, OBSL1, OGFR, OGT, OSBPL6, OTOG, OTUD4, P4HB, PABIR2, PABPC1, PABPC4, PABPN1, PAF1, PALM3, PARP1, PAXBP1, PCBP1, PCBP2, PCGF6, PCM1, PDCD11, PDCD2L, PDCD6IP, PDE8A, PDIA3, PDIA4, PDIA6, PECR, PELP1, PES1, PEX5, PFKFB3, PGAM5, PHAX, PHF3, PHF5A, PHF6, PHF8, PHRF1, PIAS4, PIH1D1, PIK3CB, PIP5K1A, PJA2, PKN2, PLCH1, PLK1, PLRG1, PNN, PNO1, POLDIP3, POLR1A, POLR1B, POLR1E, POLR1G, POLR2A, POLR2B, POLR2E, POLRMT, POP1, POP4, PPAN, PPAN-P2RY11, PPIL3, PPIL4, PPM1B, PPM1G, PPP1CA, PPP1CB, PPP1R12A, PPP1R9B, PPP2CA, PPP2R1A, PPP2R2A, PPP4R2, PPP6R1, PPP6R3, PQBP1, PRC1, PRDX1, PRDX4, PREX2, PRKD3, PRKDC, PRMT1, PRMT3, PRMT5, PRPF19, PRPF3, PRPF31, PRPF4, PRPF40A, PRPF6, PRPF8, PRRC2A, PRRC2B, PRRC2C, PRSS3, PSMA4, PSMA5, PSMA7, PSMA8, PSMC4, PSMD3, PTBP1, PTGES3, PTK7, PTOV1, PTPN13, PUF60, PUM3, PURA, PURB, PWP1, PYM1, RABGGTB, RABL6, RACGAP1, RAD50, RAD54L2, RAE1, RAMAC, RANBP1, RANBP2, RANBP9, RANGAP1, RAPGEF6, RARS1, RBBP4, RBBP6, RBBP7, RBM10, RBM14, RBM17, RBM20, RBM25, RBM27, RBM28, RBM3, RBM34, RBM39, RBM4, RBM42, RBM5, RBM6, RBM8A, RBMX, RBMXL3, RCC2, RCL1, RCN2, RCOR2, RECQL4, REDIC1, REPIN1, REXO4, RGPD2, RIC8A, RIC8B, RICTOR, RIF1, RIMS1, RIOK1, RIOK2, RMND1, RNF111, RNF170, RNF43, ROCK1, RPA1, RPA3, RPAP1, RPF2, RPL10, RPL10A, RPL11, RPL12, RPL13, RPL13A, RPL14, RPL15, RPL17, RPL18, RPL18A, RPL19, RPL21, RPL22, RPL22L1, RPL23, RPL23A, RPL24, RPL26, RPL27, RPL27A, RPL28, RPL29, RPL3, RPL30, RPL31, RPL32, RPL34, RPL35, RPL35A, RPL36, RPL36AL, RPL37, RPL37A, RPL38, RPL4, RPL5, RPL6, RPL7, RPL7A, RPL7L1, RPL8, RPLP0, RPLP1, RPLP2, RPP30, RPRD2, RPS10, RPS11, RPS12, RPS13, RPS14, RPS15, RPS15A, RPS16, RPS17, RPS18, RPS19, RPS2, RPS21, RPS23, RPS24, RPS25, RPS27, RPS27A, RPS27L, RPS28, RPS29, RPS3, RPS3A, RPS4X, RPS5, RPS6, RPS7, RPS8, RPS9, RRBP1, RRP1, RRP12, RRP15, RRP1B, RRP7A, RRS1, RSBN1L, RSL1D1, RTCB, RUVBL1, RUVBL2, SAFB, SAFB2, SAP18, SART1, SART3, SBF1, SCAF1, SCAF11, SCN3A, SDAD1, SEC16A, SEC23A, SEC23B, SEC61B, SEC63, SENP3, SERBP1, SETD1B, SF1, SF3A1, SF3A2, SF3A3, SF3B1, SF3B2, SF3B3, SF3B4, SF3B5, SF3B6, SFPQ, SGCB, SGPL1, SHISA6, SIN3A, SIRT1, SKIC8, SKP1, SLAIN1, SLAIN2, SLC25A1, SLC25A10, SLC25A13, SLC25A3, SLC25A5, SLC25A6, SLC4A1AP, SLC4A8, SLFN11, SLIT2, SMARCA1, SMARCA4, SMARCA5, SMARCE1, SMC2, SMC4, SMCHD1, SMG5, SMG7, SMN1, SMN2, SMNDC1, SNRNP200, SNRNP40, SNRNP70, SNRPA1, SNRPB, SNRPD1, SNRPD2, SNRPD3, SNRPG, SNRPN, SNU13, SNX29, SNX8, SON, SOS2, SPATS2, SPATS2L, SPIN1, SPINDOC, SPOUT1, SPTAN1, SPTBN1, SQSTM1, SRGAP2, SRP14, SRP68, SRP9, SRPK1, SRPK2, SRPRA, SRRM1, SRRM2, SRRT, SRSF1, SRSF2, SRSF3, SRSF4, SRSF5, SRSF6, SRSF7, SRSF9, SSB, SSBP1, STARD10, STARD5, STAT3, STATH, STAU1, STK3, STK38, STK38L, STRAP, STRBP, STRN4, STUB1, SUB1, SUPT16H, SUPT4H1, SUPT5H, SURF4, SURF6, SUZ12, SVIL, SYNCRIP, SYNM, TAB1, TAB2, TAB3, TAF1C, TAF2, TAF4, TAF6L, TARBP2, TBC1D10B, TBC1D4, TBCD, TBL2, TCAF1, TCEAL4, TCF25, TCOF1, TET2, TEX10, THAP11, THAP9, THOC2, THRAP3, THUMPD3, TJP2, TMA16, TMOD3, TMPO, TNRC6B, TOE1, TOP1, TOP2A, TP53, TPM3, TPM4, TPX2, TRA2A, TRA2B, TRIM25, TRIM26, TRIM28, TRIM55, TRIM56, TRIP12, TRIP6, TRMT1, TRMT1L, TRMT2A, TRRAP, TSLIG3A, TSLIG3B, TSPYL1, TSR1, TSSC4, TTC21A, TTN, TUBA1A, TUBA4A, TUBB, TUBB2B, TUBB3, TUBB4B, TUFM, TUT7, TXN, TXNDC12, TXNDC5, TXNRD1, TYSND1, U2AF1, U2SURP, UBA1, UBE2O, UBR5, UNC13A, UPF3B, URB2, USP11, USP15, USP17L2, USP39, USP47, USP5, USP7, USP9X, UTP14A, UTP18, UTP25, UTRN, VARS1, VCP, VIM, WDHD1, WDR12, WDR26, WDR33, WDR36, WDR43, WDR5, WDR6, WDR62, WDR70, WDR77, WDR81, WIZ, WRN, WRNIP1, WWC3, XIAP, XRCC5, XRCC6, XRN1, XRN2, YBX1, YBX3, YLPM1, YTHDC2, YTHDF1, YWHAB, YWHAE, YWHAG, YWHAQ, YWHAZ, ZC3H11A, ZC3H12B, ZC3H13, ZC3H15, ZC3H18, ZC3H4, ZC3H7B, ZC3H8, ZC3HAV1, ZCCHC8, ZFAND5, ZFC3H1, ZFR, ZFY, ZMYND8, ZNF142, ZNF185, ZNF24, ZNF326, ZNF346, ZNF428, ZNF461, ZNF513, ZNF592, ZNF598, ZNF600, ZNF629, ZNF724, ZNF768, ZNRD2, ZRANB2, ZSWIM8, ZYX
